Paper: PMC11680479
Source: Rummagene, which extracts columns of genes from supplementary tables. Genes are given as human symbols even where the study used another organism, and not in the table's order.

Column: AME2-7-944-s001.xlsx-S3_Table-Unnamed_0
Genes (60): CA1, CCK, CCKBR, CCL20, CD36, CDH1, CLDN2, CLDN3, CLDN4, CLDN7, CTNNB1, CX3CL1, F11R, FFAR2, FFAR3, FFAR4, FUT2, ICAM1, IL10RA, IL1B, IL23A, IL4R, IL6R, INSR, IRS1, IRS2, KLF4, KMO, LYZ, MME, MUC1, MUC2, NPY2R, OCLN, PCNA, PCSK1, PDGFRB, PIGR, PYY, SI, SLC15A1, SLC16A7, SLC1A1, SLC27A1, SLC27A3, SLC27A4, SLC2A1, SLC2A2, SLC38A2, SLC38A5, SLC5A1, SLC6A19, SLC6A4, SOCS3, SOCS5, TFF3, TLR2, TLR4, TLR5, TOLLIP
